Paper: PMC8329233 (part 3 of 4)
Gene lists read by software from the paper's tables and supplementary files (Rummagene). Names were converted to human gene symbols, whatever the organism studied; row order is not kept.

Column: 41598_2021_95122_MOESM10_ESM.xlsx-Macula_-_Late_VS_Normal-Macula_Late_AMD_VS_Normal_up-regulated_genes_retained_for_pathway_analysis
Caption: Supplementary Information 10
Genes (1897): GPR171, SLC39A1, H2AC4, CPZ, RNF125, RAB44, AGTRAP, PRSS12, HOXB6, CYB5A, MMRN1, FAXDC2, CD3G, SLC66A3, PSTPIP1, SLCO2A1, ARSJ, NID1, CYP1B1, STK17B, XG, ZNF703, TNN, MSX1, VNN1, ATP11C, GALM, EVI2B, NCF1, GABRP, PLIN3, LPAR1, FMOD, NRIP2, HCAR1, MPZ, MTHFD2, ESM1, PARP15, SLAMF7, LRRC2, SAMD9, TMEM39A, BMP1, VAV1, HPDL, ITGBL1, CNR2, LPL, STX11, CYSLTR1, POPDC1, P2RX7, ACE2, APOBEC3A, DOCK6, SULT1C2, GALNT5, FCRL1, CPAMD8, CD200R1, ENPP6, HSPB1, ANGPTL2, BCL2A1, KLHDC7A, SCGB3A2, TMEM255A, LAIR1, AOX1, DUSP6, RHAG, MMP14, RORC, EFEMP1, CXCR2, PARD3B, ALOX5AP, HSD3B7, GJA3, GHR, KCNK5, TNFRSF1B, GFRA3, AHNAK, SUSD5, CFD, SIX5, PRLR, SLC16A4, ANXA2R, S100A9, TBX19, HTRA4, GIMAP8, ALAS2, COL1A1, H2BC11, SOD3, PTGIR, CD177, CD58, MYH2, AOAH, KRT19, TP53I11, MTARC2, CD86, LAP3, AFAP1, SLC22A3, SPPL2A, CHRD, CYYR1, CASP1, MAP1LC3C, CD163, QPCT, IL36R, HBA2, HLA-DPB1, DENND1C, FMO1, MSX2, NABP1, SHOX, RAET1G, ASPG, GMIP, TNFRSF11A, CCDC71L, IFI6, VASH2, ANO1, SPI1, TNFSF13B, ARSD, APOBEC3F, DCT, MYOG, LCT, TNFRSF10B, PTGFR, S100A3, SCARF2, PIEZO1, ANPEP, PLP1, EVI2A, ARHGAP9, GIMAP1, GMFG, ARPC5, GSX2, RCC1, GDF7, MX2, CSF2RB, SH3BP1, KLF4, HLA-DOA, MS4A4E, EFNA4, IL18R1, RHBDF2, FGF2, ABI3, ANG, FABP4, TNNC1, LIMS2, COL4A1, CEACAM1, TNFSF10, PLAC8, EXOC3L1, FLNC, GJB2, CLEC4G, CETP, TIMP3, CD34, EGFL7, IL7, HAND2, FOXC2, CCL8, MARVELD3, SYDE1, MAN1A1, PTTG1IP, SLC22A6, LMNA, SUCNR1, TMBIM1, HOXB4, SAPCD2, SLFN5, IGFBP3, CCL13, GSTA1, LACC1, FUCA1, RASEF, RHOD, PROK2, LOXL1, AGPAT2, FLRT2, DTX3L, HIP1, FOLR1, IL27RA, NUPR1, TRIM56, TPST2, IL10RB, MST1R, SDCBP, IRAG1, HLX, ITGA5, PDZK1IP1, CDKN1C, COL1A2, PLAT, SLC12A8, BLK, TRIM10, PLS3, CD244, GJB1, SLC25A30, SCARF1, SOX7, PLEKHA2, HLA-E, SH3PXD2B, TYR, ADCY7, MATN3, SLCO2B1, CORO1A, TSPAN12, PLXNC1, TNFRSF14, FCAR, IL34, STAP1, CLEC2B, HLA-DQA1, ARHGAP18, EPSTI1, LILRA5, POU3F4, TNNT3, ANO6, IGFBP5, FAM180A, SPSB1, TRAT1, TPD52L1, SYNC, CXCL13, NCAPG, CD53, MYH11, SCML4, SLC45A2, CYTIP, KLRB1, ALLC, ADAMTS1, KRT15, SIT1, SFTPC, DENND2D, PLN, MGST2, GLIPR1, CCN4, EVC2, ADAMTSL4, HOXB2, SELP, ERBB3, ABO, INSC, ENG, COL6A2, MMP19, SGCA, SPARC, CITED1, EMP2, CTSH, GABRE, FKBP5, SERPINF1, DRAM1, CD96, CNDP1, IL20RB, ABCC11, RRM2, HAAO, CAV3, TIMP4, CCDC116, ATP8B4, S100A4, SIGLEC7, CLCF1, SLC24A5, LRRC25, BCL2, ENPEP, CAPN6, DGAT2, CERCAM, AR, UGT3A2, FOXF2, KIF18B, SPN, FABP5, LPCAT3, DAB2, CSTA, NRROS, GIMAP7, TRIM63, RASIP1, TREML2, FLNB, OR7C1, IL21R, HPR, CLEC7A, IQGAP1, PID1, SDR42E1, RGS2, YAP1, GFI1, THBS4, ARHGAP20, CD79A, CASQ2, CHIT1, MUC16, OSR1, SLC14A2, GPSM3, ASB5, NFATC1, LOX, CLIC2, PF4V1, TDO2, TRPA1, COL5A2, SLC16A10, TRAF3IP3, CES1, ADRA1A, P4HA3, SULT1E1, TLR1, ITGA9, BTN3A2, TPBG, MMP25, HAS2, EVA1A, TLR6, CDH19, PTPRB, RRAS, XAF1, CXCL9, VCAN, ECM1, CD74, BIRC5, IL1RAP, TACC1, IDO1, HCST, TMEM150B, ELF4, IGFBP6, PLEK, IL16, ACSL1, HLA-DMB, ASB9, CDC20, PLA1A, GJD3, HEMGN, PLXND1, PRKX, FERMT3, GPRC5C, ZFP57, MITF, CEBPD, CLEC3B, FBP1, ITGAL, RFTN1, GATA6, ADRB3, TMEM140, LAT2, PLAGL1, ARHGEF15, CYP26B1, DES, NAIP, H4C6, PLAAT4, HSD11B1, LTB, CASP8, STRA6, POGLUT3, ATP8B1, TNNI1, DOK3, SYNGR2, FHL2, ADAMTS9, GJA1, CARD16, DUOX2, PTCRA, FGD3, RASSF5, ARHGEF19, TRPV4, ITGA1, HTR2B, ART4, CD226, SMAD3, SEMA3C, PDLIM2, TMSB4X, PARVG, B3GNT9, FGFBP2, SECTM1, IER5L, ARHGAP6, CCL4, IRAK3, APOBEC3C, PIK3CD, DAPP1, IKBKE, PITX1, MYL11, PARP9, MME, GPR143, IFNGR2, EFNB1, RAC2, TMPRSS2, PTGDR, LCP2, ALS2CL, SGMS2, PLP2, EHBP1L1, SLIT3, SIK1, PLD1, NEXN, HJURP, CXCL8, F2RL3, ALCAM, TMEM154, CD209, HOXB7, TNFSF15, GAS2L3, TOR4A, FES, TMOD1, TAGLN, ANTXR1, STING1, UHRF1, PKD1L3, RAB27A, LITAF, MR1, PRRG3, FGR, TMEM125, FKBP10, NDC80, IFIH1, TK1, MUSK, SLC25A48, CRYGN, WNT2, SLC14A1, TNXB, RHOH, CLEC12A, APOL1, SMO, VNN2, RHOJ, CD37, FCER2, SLCO1A2, FILIP1, CCL2, HNMT, HOXA1, XCL1, HSH2D, PLA2G7, COL15A1, EFNA1, TEK, PMP22, DPT, TMEM88, ERP27, STARD8, ESRP1, CR1L, PSMB9, CAT, ADIPOQ, TM4SF1, ARHGEF38, HK3, TIMD4, RAB38, PRKCH, CYFIP1, TBX18, IL12RB2, FCN2, CCR2, LPAR5, CISH, E2F2, H2AC12, H2BC17, DSE, ADAMDEC1, C4BPB, LIPC, KCTD4, APOL6, CFLAR, INMT, FGG, ARSL, PLCG2, UNC93B1, CKM, CXCR1, C4B, MYOCD, THBS2, SIGLEC11, THEMIS2, XIRP1, BRCA2, CD28, STAT5A, DOK2, NEIL3, CMKLR1, GATM, GLI1, GJB6, PLSCR4, IFITM3, GRHL3, RAB32, MET, CD33, TAL1, CLEC1A, CCR4, FRRS1, SOCS3, SCUBE2, MYF6, TRIM5, PDIA4, PPP1R3A, STEAP3, LSP1, MYO1G, TSLP, STK10, GIMAP4, PRSS23, CD302, ZC3HAV1L, ANGPTL5, ICOS, MT2A, SEC24D, TLE2, ADAMTS7, SH3RF3, GZMB, DOCK5, CMBL, C1QC, FGL2, DPPA4, ADCY4, CASP4, ANXA2, TBXAS1, EDNRB, SOX10, RASGRP4, SYK, CSF1, OLFML3, BIN2, SLC30A2, AURKB, GPBAR1, INHBB, SLC31A2, CCL20, SLC9A9, CDK2, H3C2, XPNPEP2, ASF1B, SPINK5, PSTPIP2, BAZ1A, EXPH5, FOXD3, ARPC1B, MYO1C, OR7A5, TCAP, LRIG3, FLI1, S1PR5, GPR17, AVPR2, CD40LG, KCTD14, INPP5D, CCL21, HOXB3, SRPX, REP15, SLC7A7, CHPT1, KIF1C, PHLDB2, HPGDS, CHRNA1, TGFBR2, C6, ELANE, ERAP2, MCOLN2, KCNQ1, CMTM3, SIX2, TRIM21, IMPA2, BMX, CNOT12, TNFRSF10C, EYA4, OLFML2B, BACE2, FRMD6, STAB1, NMI, KCNS3, AXL, CYP4F3, F11R, FCN1, PDGFD, ULBP1, MYL10, FOSL2, RCAN1, CEMIP, SLC9A3, SGK3, PLAUR, NOD2, VCAM1, KLRF1, CPNE8, TIPE3, CMTM8, WNT9A, ABCA1, NOS3, CSF2RA, MBNL3, MFAP5, IFI44L, FBN1, MOGAT2, LCP1, FGF4, LRRC15, SIX1, IFITM1, NLRC4, FTL, DPEP2, P2RX1, ARRDC2, SLC30A3, SNCAIP, TNFAIP6, HAPLN1, HYAL2, KYNU, CSPG4, CCR7, USP53, CD8A, EYA1, UBE2U, MYL1, STAT6, ESR1, KIF7, SUSD2, RUNX3, FCGRT, BUB1B, GSDMD, RNASE6, EMCN, PLLP, PNPLA5, CYBRD1, PDK4, NCMAP, MMP3, CXCL3, BEST1, TAX1BP3, CD36, MYCT1, RBP7, TPP1, SOX1, WEE1, THBS1, CD72, IFI16, MYH6, ANLN, STK38, RAB13, H3C7, GCH1, PAQR7, IL11, CYTH4, KIF19, SELPLG, ACP3, P2RY10, LMO2, ITGB6, LRRC32, BRDT, PILRA, BCO1, CNN1, MS4A7, CLEC4E, TRIM54, SSPN, TNNI2, NTF3, TRIM38, ELL2, SUCLG2, LEPROT, ADAMTS15, FAM20A, IL2RG, MDK, CREB3L1, CD14, CD22, HBEGF, TNS3, COL8A2, CLMP, P2RY6, NTN1, LAMC2, AEN, CCL26, TGFBR3, WWTR1, SDC1, TRAPPC3L, TMCC3, CD1D, SPRY4, DUOX1, ST8SIA4, FA2H, TSHR, PRELP, SIGLEC9, TMT1B, FKBP7, TWIST1, FMO2, NTN4, CPA3, CCNO, CXCL2, CD69, TLR5, SLC26A9, SERPINH1, CDH5, ETS2, ASPM, PXDN, TMEM98, IL33, TNFRSF10A, PTPN6, RSAD2, DKK2, RCSD1, LAMB1, TAMALIN, LAMA4, ENDOD1, ARHGAP30, DTHD1, OAS3, NFE2L3, TGIF1, H3C3, CTSL, GMDS, FN1, EDNRA, FLVCR2, CXCL1, CD300C, KRT14, FOXD2, TIE1, IL13RA2, EBI3, ITGAM, SYTL3, PDGFB, POSTN, PCDH18, FOXM1, EFHD1, TMEM51, ARHGAP25, ITK, PLEKHH2, HRH2, GLT8D2, KDELR3, BID, UNC45B, MPZL1, F10, IL27, CTSC, EDA, PLBD1, C4A, SLC36A2, COL10A1, SNX33, MACC1, H2AC16, GNG10, IER3, HLA-DQB2, BTK, ASPA, SLC22A16, OCA2, ISYNA1, MEOX2, AQP9, TMEM119, RHOG, LATS2, ANKUB1, MYOT, ZFP36L1, TEAD2, MTNR1A, AOC1, CTSK, IL1R1, CHMP4C, GPR84, DLX1, FCGBP, DEPDC1B, CIDEB, GRHL2, TNFSF8, TMEM63A, IKZF3, ACKR4, LRRK1, AKR1B15, LGALS9, TPM4, GBGT1, LIMD1, FCRL6, ZC3H12D, KLHDC7B, TRIM6, KLHL6, CASP10, OAS1, SMYD1, LRP1, SFRP2, OASL, GBP3, GCNT1, MYOZ3, ELL, BNC1, PHLDB1, AOC3, HBA1, CHEK2, BNC2, MFAP4, MYO1F, GIMAP5, CALCA, IL1B, BUB1, MYH7, NEURL1B, FGF5, GAPT, MSR1, RAMP2, TMPRSS13, TLR8, TINAGL1, SVEP1, PENK, RPA4, CLIC1, ZC3H12A, HMOX1, KLF1, GNG11, ID3, EIF4EBP1, POLQ, SAA2, VWF, XBP1, VMP1, NWD1, CFHR3, SPON2, CALU, MGAM, SLC2A12, ARHGEF6, CSF1R, PYCARD, IL10, ELF1, UBL4B, RAD54L, GALNT6, FSTL1, ETS1, WASF2, CLDN19, CDC25C, PSMB8, BMP5, PTGS2, GJA5, G0S2, AEBP1, BST1, TP53, CARHSP1, MEOX1, UGT8, THSD4, PMEL, GJC3, THPO, GPR132, CHST14, SHC1, PLA2G4A, KLHL40, CTDSPL, COLGALT1, FGF7, SNX20, GYPA, TPSAB1, SH2D1B, IL1RN, HSPA2, PTGFRN, PLSCR1, ITGB3, PI15, TIPE2, OXGR1, CPA4, FCER1G, SNAI2, ART3, FAH, UCP2, SMOC2, CDK15, RAB7B, ALDH1L2, NCF4, SLC11A1, TBXA2R, CCL19, COL12A1, FXYD5, CREB3L2, NOD1, NCKAP1L, LTBP4, TGFB3, FGF10, ABCG2, ATP10A, LRP5, CPED1, PPFIBP2, THEMIS, SERPINF2, MEFV, LEPR, TREM1, NPL, VMO1, SP140L, H1-3, CCR5, TPM2, PRR5L, TSPO2, GATA4, FOXL2, DACT1, GPR55, PTGES, DOCK11, IQGAP3, BIRC3, SLC37A2, TFPI, PTGER4, ANXA9, LST1, TMEM176B, IGFBP4, CCDC8, APOB, ENTHD1, RAB20, MX1, NPC2, RIPK3, RERG, NR2F2, PDLIM4, TOP2A, ERVFRD-1, RELB, LAYN, MPZL2, CLEC10A, PMM2, TP63, HPGD, UBA7, MSC, CALD1, H2AC13, KLK6, DDR2, LTBR, TAGAP, ZBTB16, C1QB, LAMC1, ANTXR2, KLF10, PRRG4, SIGLEC12, LILRA1, SPATC1, WFIKKN2, BAIAP2L1, TNS1, DHX58, ABCB5, VAT1, SPINT1, HP, HLA-DPA1, TMEM204, SLFN12L, LIMD2, RBMS2, C5AR1, PGF, PPBP, DHH, SP110, CD2, IL5RA, AHRR, PYHIN1, LMOD2, RGCC, C3AR1, SLC12A4, GSC, CYP4X1, PTK2B, ANGPTL4, SLAMF8, NPNT, TRIM14, TUBB6, CD79B, H6PD, PECAM1, CR1, IRF4, H2BC14, C1RL, FCER1A, MS4A4A, FLNA, SIPA1, HOXC4, EVC, FBXO39, LAMC3, PIEZO2, SLFN12, SLC2A9, STEAP1, S100Z, OLFM4, CLEC3A, FRMD1, AZGP1, ALX4, RARB, SMAD6, SRPX2, P2RY8, SETBP1, PDZRN4, GALNT12, ESPL1, CBR3, IFI35, APOBR, TCF7L1, SLC1A5, RASAL3, TEAD4, OXER1, ACVRL1, TFF3, TLN1, CD8B, MALL, NLRC3, MFNG, HSPG2, TLR3, PHACTR2, GRN, RSPO2, SULT1A2, VASN, SLAMF6, HLA-DMA, CAMP, SYTL4, MASP1, SH2B3, LMNTD1, MGST1, PLA2G2C, TPSB2, EXOC3L2, JAK3, TSPAN10, FOSL1, PPP1R14A, SPNS2, ADAMTSL3, MYBPH, KCTD12, RSPO1, TGFB1I1, C1orf162, SBNO2, RAMP3, MBOAT1, WWC3, SLC25A43, KLF2, ARHGDIB, BOC, MLANA, C6orf141, QRFPR, CMTM7, LRAT, MYRF, SCARA5, CIITA, DTL, ACTA1, RUNX1, ADAMTS2, FBLIM1, GPC4, IRS4, ATL3, FCGR2B, LMO7, ACSF2, BTN3A3, NLRP12, NEK6, CD247, DEPDC1, CD80, IL32, GNA14, TRIM22, TRAF3IP2, TMEM100, EMILIN1, C5AR2, EHD2, LEF1, NFE2, F11, TMC6, IL2RB, MELK, RNASE1, OLFML1, SLC6A4, PARP12, MS4A1, ATP2A3, GFI1B, PCED1B, IL17RD, H2BC9, NOG, SLC27A3, VIT, CA12, DLC1, CYP4Z1, GPR4, ADRA2B, PDE5A, DEPDC7, PLEKHG2, ZYX, LILRB2, H2AC11, KCNMB1, AK3, IFITM2, CXCL10, CIMAP1B, NHERF2, IL4R, HERC5, ALX3, SKA1, CXCL6, DDIT4L, RGS13, S100A12, FMO3, NLRP6, OCLN, ALX1, SHCBP1, TGFB1, SCIMP, ADM, PCDH12, PDGFRL, GPX8, GNAI2, SH3BP4, PEAR1, FAM167B, ARL11, RSPO3, APOBEC3D, VAMP5, TNF, CTSW, IRF1, CD4, PSMB10, ACADL, MCOLN3, COL4A2, FBXL7, GDF15, LILRA6, ERVMER34-1, SERPINB8, TTYH3, GIMAP6, CYP19A1, DPYD, SMAGP, NDE1, DCHS1, TSPAN8, GPR183, ABTB2, RAB34, RBMS3, GBP1, S100A11, TNFRSF8, CD248, SLCO4C1, ADAMTSL1, GPR65, F2R, MARCO, GAPDHS, C2, ALDH1A3, CARD6, LRG1, LHX6, CLEC14A, SELENBP1, LILRA2, CILP, FRMD8, ACKR3, PDGFRA, EPHA1, RHOU, H3C10, IHH, H1-5, PAWR, PPM1M, PDCD1LG2, MRC2, CD52, SMOC1, MYOC, HBD, LMX1A, TSPAN4, PRKCD, EDA2R, OR51E1, PLB1, BMP8B, TRAM2, SHISA5, TMEM200B, BCL3, CTSO, CD59, TBX21, NECAP2, SLC43A1, TMC8, FBXO40, COL14A1, HIC1, SOCS1, SIGLEC10, CD300E, ISLR, FUCA2, CMTM6, IL4I1, SLC5A5, PIR, LY6E, FBLN2, APOBEC3B, OGN, HPD, ADH1B, CHST11, PCOLCE, EPHB4, NKG7, USP18, ST14, MCEMP1, GDF6, MOB3C, IGSF10, LGSN, SGCG, NRP2, INHBA, TLR4, ROBO4, ABCA8, GLIS3, BMPER, KIF14, PLOD3, MB, PLCB2, FOXC1, P2RY13, CDH11, CCNB2, H2BC13, NID2, AREG, LPAR6, MYBPC1, EMILIN2, SPR, CCRL2, GCNT4, FLT4, MBP, MYH9, PPFIBP1, MAF, PLIN4, C1R, BATF3, CYBA, IFI44, C2CD4A, IL33R, PBK, CMPK2, HAL, SCUBE3, PAMR1, XIRP2, CLXN, CRYBB1, C1QTNF7, RND3, CD44, ARHGAP15, SNX9, ENPP2, H3C14, MAGT1, PABPC4L, CCKAR, PDE3B, CD99, WTIP, SNAP23, FJX1, SLC16A5, CLDN23, FOLR2, ALDH3B1, SOCS2, LCK, NLRP3, HOXA10, CENPA, SAT1, CD180, KANK2, TNFSF14, RTP4, C3orf52, KLF5, CFH, ARHGEF10, COMP, CTSB, CCL5, DLX5, IL6R, OSM, COL6A1, TNFRSF4, KCNE1, ASGR2, SDC2, MPEG1, ADAM28, ADAP2, GZMA, TMEM176A, ICAM1, ADTRP, PTX3, LAX1, ZFP36, P2RY14, SERINC2, C1QTNF1, SIGLEC6, GNLY, DAAM2, NEB, CALCRL, MCIDAS, TSKU, GNA15, TRABD2A, KLRD1, GATA2, OSCAR, PGR, SFRP4, CHSY3, PRSS16, CA4, FBLN5, FIBIN, H2AC14, RAD51, IGFBP2, DUOXA1, COL27A1, TCIRG1, ANGPT1, GNG12, MYO1D, PIK3CG, KIF20A, GJA4, IGSF6, HPSE, RBMS1, ENPP1, SLFN11, ZG16B, CILP2, DLL4, IRF8, STARD13, STOM, SLC38A10, ITPKB, FCRL3, CDH1, NME8, PTPN14, MS4A14, RAPSN, P2RY12, C1QA, PTPN7, ICAM2, GRAP2, GPRC5A, LPP, SLC8B1, IL10RA, DLGAP5, SHC4, WNK4, PHF11, BHMT, PRDM16, RILPL2, AIF1, MVP, GCSAM, ADH1A, C1S, FOXQ1, FBLN1, FCGR2A, BDKRB2, SLC5A9, PKN3, OAS2, GGT5, ERMN, PDGFC, FFAR2, IRF5, PTGER2, ADORA3, SLC26A4, IL18RAP, FUT7, S100A8, LILRB1, ECM2, SAMD9L, RUNX2, ERG, F13A1, GPX7, TYROBP, TIMP2, MICB, GIMAP2, CD5L, GYG2, WIPF1, PALM2AKAP2, FPR2, AHSP, PLEKHA4, VSIG4, SCUBE1, EREG, MMP2, PIM1, FOXP1, MSN, MS4A2, TRABD2B, BATF, NHSL2, FZD4, FHL1, RAET1E, ALDH1A2, PKNOX2, CNTF, OR51E2, LILRB5, IL17RA, NOTCH3, PITX2, CLDN11, RAP2B, SYNPO2, FST, MILR1, CDK6, ACAN, BCL6B, IL12RB1, PARP14, ZFP36L2, LYL1, MAP7D3, RARRES1, GPR20, ISG20, NFAM1, FPR1, CCL23, FZD2, EMP3, MYO1E, LILRB3, RGMA, CTSS, MT1A, SERPING1, COL16A1, GTSE1, SLAMF1, PLIN2, IGF2, B3GNT5, CALCR, OMD, PIK3R6, GMPR, FMO5, LY96, H2BC12, SLC6A12, ALDH1A1, RBP1, MLIP, HLA-C, GPR141, GXYLT2, ZNF366, EXO1, SWAP70, CD300LG, SERPINA1, PPP1R18, FGD5, ITGB2, VAMP8, FGFBP1, FAM124B, COL21A1, FHIT, KL, ECSCR, OSR2, RXFP1, FZD10, KRT18, CD300A, WIPI1, LYZ, CLDN20, GLI2, FCGR3B, CD82, FAM111B, BST2, GZMK, KLF9, CEACAM4, STEAP4, L1TD1, S100P, PRR5, LTBP2, ERCC6L, FOXL1, SH3BGRL, ASPN, H4C13, UGT2B7, TXNDC5, SCAMP2, HMGCS2, PHOX2B, UTRN, ADPRHL1, PAX3, PLIN5, PADI4, S1PR3, LAPTM4A, GPR88, PRRX2, CYTL1, LAMB2, COLEC10, DRP2, ARHGAP31, CKAP2L, GBP5, EVA1B, PTGER1, MAG, TNFAIP8, TRIM47, PKP2, BGN, OVOL1, E2F8, MYC, SLC6A20, CCL3, BATF2, SELL, STEAP2, DLX3, AKAP13, HGD, TACSTD2, LDLRAD3, FASLG, PDGFRB, CD48, PRPS2, GPX1, MLPH, TNFRSF10D, GZMH, ATP6V0E1, SOD2, AKR1B10, SFT2D2, TESPA1, GP5, MLKL, ADH1C, SCN4A, CD7, PDE1B, PF4, ASCL2, CLEC2D, ANXA5, KIAA0040, TMTC1, TNFRSF11B, WAS, CARD10, MAN2A1, MYL12A, ACTBL2, ZNF280A, ICAM4, SLC7A8, CCL18, RGS18, SLC39A14, RGS5, A4GALT, SEMA3G, MYD88, APOD, SP100, MERTK, TICRR, KMO, LMX1B, PTAFR, DHRS3, CFB, PRX, ABCB1, GYPE, CTSG, FREM3, GRAP, FAM110C, KANK3, SH2D1A, SLC22A8, PLIN1, CLIC3, CDKN2A, S1PR4, SLC38A11, LTBP1, ISG15, NAMPT, NGF, LXN, GBP4, VDR, GIPC2, APOBEC3G, CD300LB, PARVA

Column: 41598_2021_95122_MOESM10_ESM.xlsx-Macula_-_Late_VS_Normal-Macula_Late_AMD_VS_Normal_down-regulated_genes_retained_for_pathway_analysis
Caption: Supplementary Information 10
Genes (1533): GDAP1, PCDHAC2, ARC, SLC1A6, KIFC2, VSNL1, GABBR1, GNAT2, ARG2, CCDC177, PCP2, MAPT, AGTPBP1, HDAC9, PRR35, ADAMTS20, DNM1, SVOPL, PAQR9, SYT13, KLHL1, SLC6A5, KCNA2, NREP, OR3A3, RASGRF1, CYFIP2, STXBP1, PTH2R, CBX8, SHD, KCNH6, NPVF, CLVS2, ADCY8, BRSK2, SLITRK3, ADAM19, GNG13, SH3GL2, PANX2, LCNL1, DRD4, PAH, TAFA3, SLC9C2, RAB6B, GLB1L2, KREMEN2, DACH2, ELAVL3, HEPACAM, DISP2, OSBP2, RDH8, TEX9, RGS7, COL2A1, DOC2B, SLC6A7, LRRC9, SMKR1, ADAMTS18, PGAM2, TMEM221, SLC17A7, FUT9, CCK, CRB1, UGT3A1, GUCY2F, JPH4, DDX25, LRRC4B, TMEM215, ATP1A4, NSF, GRIA3, FGGY, TFR2, AGTR2, NDST3, CAMK2N2, TPD52, ARHGEF4, GDPD2, NEUROG1, RTBDN, CHST2, DDX4, CNKSR2, CRMP1, TAS1R1, GUCY1A2, KCNIP4, CCDC85C, CACNG7, HTR1F, ERICH5, LIN7B, SCN8A, ELAVL4, RD3L, TTC9B, CRHR2, SLC13A4, KIRREL3, ABAT, TPPP, SLCO6A1, WNT10A, TFAP2B, CAMK2B, CDH8, ZNF804A, NEUROD2, PATE2, EML2, DRD1, PLCD4, KIF3C, PCSK4, C1QL4, AQP4, CNTNAP2, PRKAR1B, PPP1R1A, ATP13A2, GABRR2, SLC2A11, IL23R, ANO2, PRELID2, VIPR2, SH3GL3, TMEM191B, CKMT1A, PCP4L1, TUBB2B, DMRTC1, STK31, NR6A1, DOK6, ABCA13, LRRC3B, RGS7BP, DNAAF3, KCNB2, IFITM10, CADPS, MYO3B, SPINK4, KCNJ9, SLC7A14, OR6B3, CLSPN, GRM5, WDR62, TULP4, FGF14, ARL5C, EFCAB12, MMD2, GRAMD1B, SKOR2, GPR85, SCG3, RCAN3, SCN3B, NT5E, ANO4, AK7, NXPH1, RDH12, ANKRD34A, LNP1, COL7A1, KCNC1, LPA, SHISA8, ZIM2, SLC7A9, RSPH1, FAM124A, DNER, PPP3R2, MRGPRE, PPP1R14C, DRD5, DPF3, UNC119, NKAIN1, MAGEE2, SLC17A6, LHFPL5, MRAP, RNF183, ASB16, SGIP1, ULK4, ELFN2, ATP6V0D2, ASCL1, PSRC1, DUSP10, TRIM67, OR5P3, B3GALT1, ANKRD7, ARHGAP33, RHO, IGLON5, PLA2G4E, FAM184B, APC2, DSCAM, CARTPT, SOHLH1, NEGR1, ATP8A2, RAB25, PRMT8, CCDC110, CENPV, ZMYND10, B3GAT2, HTR4, KCNH2, ABCA4, TACR3, NEUROG2, SLC5A8, HAPLN2, RALYL, GRIP1, ZNF326, ZNF233, HTR1E, PRCD, VTN, ISL2, PNMA3, SLITRK1, RIMKLA, GPR22, BHLHE41, CACNG5, FSTL5, SPPL2C, LEFTY1, TIGD4, NT5M, GABRA3, HERC3, SLC13A5, GRIN2B, C6orf132, DUSP26, GLS2, SLC24A1, FAM131C, ATCAY, TMEM59L, TRIM9, DNAH2, SCTR, SPC25, TRIM36, GUCA1A, ELAVL2, CDH9, KCNN1, RAB33A, SYN1, OXTR, RABGEF1, RAB3A, HES5, TTBK1, GRID2, COX5A, ARL6, CACNG3, NLGN4X, TPPP3, SPSB4, AANAT, COL22A1, MEGF11, NTN3, KCNJ11, NLRP2, CPA6, NPPB, APOBEC2, PDE6B, HGFAC, DCX, DRAXIN, PRPH, SLC38A3, LIN28A, KCNA1, OPN1LW, SLC4A7, RIT2, FAIM, NRTN, RAB26, FSCN2, RGS9BP, APLP1, LRRC46, PPP2R2B, BLM, WDR31, SCNN1G, STX1B, LDHAL6A, SLITRK6, RALGPS1, CELF4, CHRM5, CEP15, ARR3, SLC25A22, ST8SIA1, TCEAL5, UNC13A, GRM4, VSX2, ADAM11, RHCE, SNAP91, TIGD3, PLCH2, NXPH2, CPLX2, GNAZ, ALOX12B, SSTR5, PSD2, CPNE9, C1QL2, LRRC24, SH3TC2, FAIM2, SPATA17, CLDN9, CNTN5, OR3A1, AKNAD1, FABP12, RTN2, DDN, CDS1, GALNT13, DSCAML1, PCDH19, CACNA1I, KCNH8, NEK5, ASB15, COBL, STMN2, KRT39, ARHGEF9, MCHR2, PABPC1L2B, SLC9A5, CASQ1, NRCAM, GPR137C, FBXL13, CRYBA2, FMN2, ILDR2, XK, ANO3, PCDH8, ADAM32, KCNJ14, ESRRB, GRIK2, CCDC62, PLAAT1, EML6, RAB15, LAMB4, MISP, RCOR2, FGF9, CALB1, RNF39, VWDE, TAC3, OR2AG2, NXPH4, KIRREL2, PRDM8, MREG, RYR2, LRRTM4, GNAO1, NETO1, PKD1L1, SPAG8, KIF9, MYBPHL, DAW1, KHDC3L, SLC29A2, SYN3, MSTN, SVOP, WSCD2, PPP1R17, GPLD1, KLHDC8A, APBA1, FAM171A2, NMUR1, PCSK1N, LHFPL4, PKLR, PCDHA5, VWA7, NTM, FNDC7, JAKMIP1, SRGAP3, GUCA1C, UNC5D, DAO, LRP1B, POU3F3, BHLHE22, CLHC1, MAP1B, TRPV6, SPAG17, CFC1, GRB14, GFRA2, LINGO2, GPR19, PRSS35, GBX2, RNFT2, AFF2, SCG2, ENHO, ACHE, ASPHD1, LRRN3, CDH2, AXDND1, ISLR2, MAPK8IP2, TUBB2A, B4GALNT4, LAG3, CKMT1B, KBTBD11, CRB2, PCYT1B, SCNN1D, AMH, FAM149A, NRXN2, GRID2IP, SYNGR1, HTR2A, PLEKHD1, RIMS1, PRAME, RP1, LEKR1, EFHC2, N4BP3, RAB41, POU4F1, WEE2, LLGL2, VWA5B2, CPNE6, FBXL16, PDE11A, GRIN2C, SLC6A1, TMEM237, KDF1, PEX5L, RHOT2, MARCHF9, GSG1, CASKIN1, EPCAM, FSD1L, NPHS1, CHRM4, HK2, HTR1A, PPP4R4, PLCXD2, DDAH1, C7orf57, MC4R, PNMA5, CLDN3, NTNG2, SLC5A12, TMPRSS3, RNF175, ST6GALNAC1, SHANK1, DMRTC1B, LRGUK, TMEM145, SYT2, MPP4, MDGA2, MDH1B, GABRG1, ABCG8, PCSK1, RLN2, ZIC2, TEKT2, CTNNA2, YPEL4, ST6GAL2, GABRG3, LYNX1, PRPH2, CCDC184, KCNC2, GABRG2, DNAH7, DDC, LHX9, MYBL1, POU4F2, MAGEE1, DLGAP3, CUX2, C1QTNF3, LRRC31, ACSL6, BCHE, ZNF157, NCAM1, SPIRE2, CRHR1, WDR93, NAP1L3, LRRC73, RPH3A, SV2C, KLF16, MAPK4, RGPD4, CALN1, CHRNB3, RHOXF1, GHRL, OPRK1, SYT4, WNT8A, TVP23A, BAAT, GNRHR, RCVRN, CNGB1, OR5P2, WDR17, KCND2, KCNK3, DNAJC6, PTP4A3, FSIP2, OR3A2, CCNB3, HS3ST3B1, LHX1, FRMPD1, RBFOX1, AMPH, GRM2, CDK5R1, PTCHD1, ROGDI, RXRG, CXorf58, FBXO15, GARIN2, CDK5R2, ANKRD18B, PIPOX, ATP2B3, SHH, FAM163B, HYDIN, TMEM244, ASTN1, ASIC4, CA2, CEACAM16, HPCA, PPP1R1C, RIMBP2, CERS3, ERAS, VAX2, KRT222, PAIP2B, NDRG4, ADRA1B, GLYATL2, TFAP2D, LYPD6B, ASIC3, GRIN2A, ENO2, SMPD3, DTNBP1, PPM1H, SYT9, CRX, TMEM130, ST8SIA3, PRDM13, SLC17A8, BEX2, SRRM3, PITPNM1, PPP2R2C, VN1R1, PRSS27, COL5A3, ONECUT1, NPPC, ELOVL4, CLASP2, RGS11, ATP6V1G2, FBXW12, EPN3, FADS6, BCO2, PPM1N, GIPR, DSC1, GRIK1, GRIA4, DIRAS2, SYT7, ACTL6B, PTPRD, DCST1, PAX5, TBX5, CDKL5, HSPB3, CAMKK1, RAP1GAP2, GAL3ST3, HS6ST3, PVALB, DRC2, DRD2, GKAP1, SLC22A7, GPRIN1, CDH20, KCNIP1, CDHR2, OR2L3, ANK1, GRM1, FAM133A, CYP27B1, TPH1, VSTM5, IL1RAPL2, NEUROD4, SLC8A1, C1QTNF4, MSI1, GSG1L, HOOK1, MLF1, P2RX6, ARSG, CRH, GPR179, EML5, FFAR1, PACRG, CECR2, KNG1, MTMR7, FABP7, CNTNAP5, GAS2, CEP192, REEP2, FBLL1, HS3ST5, ADCY1, BRINP2, MANEAL, TRHR, GLRA2, OSBPL6, H1-8, CACNG8, DLGAP1, DGKI, HCN1, ELMOD1, MTCL1, ANKRD34C, SLC44A5, BRSK1, OR9A2, MC5R, PPFIA4, FGL1, SLC6A11, SLC6A17, EPHA6, FUT3, SCAMP5, NXNL2, DOC2A, KHDRBS2, NPAS4, ZMYND19, GABBR2, GRK1, KIF1B, VPREB3, LHX3, DMTN, CROCC, STC2, OR2M4, TMEM132C, ADD2, PDE6G, UNC13C, KIAA0319, DCLK1, EOMES, LRRC49, RNF182, SLC5A7, INSM2, LHFPL3, AP3B2, IMPG1, TMEM196, MAP1A, TRIM46, ANKRD24, PIANP, TMEM179, SPTBN5, PLEKHB1, NPY2R, BEAN1, GABRR1, DNASE1L2, CSMD1, TNIK, ELOVL6, GUCY2D, CASZ1, RUFY3, RALGPS2, CLRN1, AGAP1, SCN10A, TEX14, COXFA4L3, NMBR, PTPN5, HMGN1, GMNC, SAMD7, CHST8, HSD17B2, SYN2, OPN1SW, ZNF534, NEK10, SYNE4, PCBP4, ABHD12B, GPR160, DNAH9, GLMN, ANKRD33, C7orf33, DGKE, B4GALNT1, STRC, GABRD, HPX, PGBD5, ZIC4, NWD2, LRRIQ1, PCBP3, MESP2, KIF5C, SYT6, NOTO, FBXO41, ZMAT4, ANKRD18A, RASGRP1, CTSV, BSN, GRTP1, CPNE4, EGF, LENG8, KLKB1, ERC2, DHRS11, RBFOX3, RAX, ST8SIA5, VGF, GAD1, CAMTA1, BBS7, KISS1R, C5orf47, NEUROD1, CABP2, KCNQ3, KCNAB3, SEZ6, FEZF2, DNAI7, CCT6B, LIX1, PHOSPHO1, CIART, CEND1, OPRD1, SRRM4, SLC39A5, SEZ6L2, PACSIN1, TPH2, OR2T8, TNR, CRYM, PCDHA3, KRT40, NALF1, KLK4, KIF1A, OPRM1, CELF3, KCNK9, FMN1, DOK7, CHD5, CACNG2, OTOG, ZCCHC12, PCLO, ELFN1, PDC, GRM3, NELL1, MED12L, CADM2, RHBDL1, CHGA, TTLL1, CYP2D6, GABRR3, TAFA4, CACNB1, MSH2, MEIS1, NYAP2, DPF1, ENTPD3, DLEU7, RAB3B, CNGA1, SULT4A1, ABCA12, MAEL, RHBDL3, STX19, REEP1, RAB37, RLN1, RNF170, ROM1, PEX14, ACRV1, ATP1A3, SYT14, TMEM169, KCNV2, UNC80, COL9A2, PRKCZ, L1CAM, ZIC3, NHLH1, ANKFN1, SV2B, PLCH1, CATSPER2, KLC2, GNGT2, CFAP263, CNGA4, GARIN5A, PRRT2, XKR9, G6PC2, LSAMP, PTPRR, CORO2A, PRSS56, ERICH3, FOXJ1, SIX6, CDKL2, CCDC39, CACNA1G, PPFIA2, GABRA1, DNAH17, ARHGAP32, GNB5, CHRM2, PRSS3, DBNDD1, C1orf141, BEX1, RTN4RL1, VWC2, HPCAL4, PNCK, SCD5, CLUL1, GRM6, SST, SYT10, STAC, SLC35F1, GNG3, SLC38A1, OLFM1, MAPK8IP3, MYT1L, KIF6, RAX2, PPP1R9A, MPP2, KLHL4, HMX1, TCEAL6, SLC39A2, MYL5, ADGB, PKM, GRIA1, DRC5, SYNDIG1L, GLYATL1, EID2B, KCNA5, AIPL1, MAP7, PKIA, LRRC39, RASL10A, WNK2, VOPP1, GABRB2, KIAA1614, USP2, GABRA5, KCNH7, DPEP1, DPP10, PROM1, PSKH2, CNNM4, ATP2B2, RPGRIP1, EPB41, LIN7A, GCK, NRL, GRM7, CNIH2, MOV10L1, ADAM22, TF, GDF9, ISL1, SYNGR3, NHLH2, PRL, OR2L2, SHC3, KASH5, NRXN3, TPRX1, SMCO1, CCSER1, SALL1, CELF5, LUZP2, ALMS1, HS6ST2, ZIC1, MADD, B3GNT4, GJD2, GRM8, CACNA1F, SLC8A3, RD3, PPM1E, DBP, CACNA1S, CCDC181, SV2A, AHI1, FAM222A, NRG4, PALM3, LHX4, HTR5A, RGS8, MAGI3, F12, VWA5B1, MLLT11, STYK1, CABP5, FABP3, AGRP, KCTD16, QRICH2, ONECUT3, BARHL2, FSD1, TMEM178B, OTOS, CSDC2, ALPK2, SYT1, RAC3, CIMIP2A, ABCG4, WIF1, ADCYAP1R1, MLC1, CACNA1A, SEZ6L, OR2T4, SORCS2, IL22RA1, EPHA4, PDE6A, CALB2, WDR72, CLEC4F, TMPRSS7, MTFP1, GLB1L3, CLMB, PCDHA13, MEIOB, TULP1, GCGR, CRABP1, ASIC2, OR13C5, SDR16C5, GNGT1, MAP6, GLRA1, SOX3, FEZF1, CADM1, TMEM86B, DOCK3, GJA10, CHN2, RTN4R, SCN1A, MTTP, KIF5A, OLFM2, ESPN, GRK7, DIRAS1, CLSTN3, CSMD3, ARID3B, P2RX5, SRCIN1, CCDC146, DNAAF1, SERPINI1, PDK1, USH1C, KIAA0825, RTN1, ITPKA, NR0B2, UNC79, MAP4K1, MARK1, GRIK4, BRINP1, ADAM29, RIMS2, DNAH3, EPHA8, IMPDH1, TMEM151A, KIAA1549, STRBP, HCN3, GET1, SLC4A8, NRIP3, GUCA1B, GARIN1B, ELOVL2, MAK, CBLN1, CAMK4, GNAT1, GPR151, HSF5, SLC1A7, NALF2, USH1G, GLT1D1, HTR2C, SPATA4, PPM1J, REEP6, RP1L1, PPARGC1B, IMPG2, GNB1, SLC24A4, OCIAD2, LRP2BP, DLL3, WDR47, KIF3A, CPE, CATSPERQ, SOX11, SNTG2, MOK, OTX2, AGBL4, STMN4, BTBD17, CCDC148, TLCD5, PDE6H, FIGLA, KCNJ3, GPR12, SLITRK2, LIN28B, SYT3, SLC4A10, DCST2, KCNG4, RHCG, AMER2, KCNS2, ZFR2, HSPA4L, CPNE7, LEMD1, AHNAK2, VWC2L, KCNJ10, DPYSL5, OLFM3, TMEM74, UNC5A, RAB39B, SCN2A, ARHGDIG, SLC35F3, NDP, FRMPD4, CAMKV, KCNA4, SLC4A3, MYO16, CHRNA6, LY6H, GPR37, SLC6A19, FAM135B, EGR4, TAGLN3, POU2AF1, ABCA7, SYT16, METTL25, PTPRN, GDPD5, FIBCD1, NPY, CYP2W1, PRKAA2, KCNJ16, C19orf81, SYT5, B4GALT6, FOXI3, LAPTM4B, DLGAP2, PKMYT1, ZNF385D, EPHB1, CAMSAP1, MGARP, SLC1A2, FBXO2, SYP, COL23A1, BDNF, KCTD8, PCDHAC1, LRFN2, GNB3, FGF17, GFAP, CACNA1B, SLC3A1, CACNA2D4, EYS, RSPH4A, ESRRG, COL9A1, PAX7, CORT, PERM1, LONRF2, GUK1, SNTG1, KCTD7, TEX15, NPTX1, HTR6, CKB, NIPAL1, TFAP2E, FUT6, MKRN3, LRRC14B, PRKCG, TRPC7, ELSPBP1, LPCAT1, GABRA2, AMER3, NGB, SULT2A1, GREB1L, ACOT7, CNGA3, CLGN, MYO5B, ZIC5, CCDC85A, GRIN3A, OR1Q1, LCN12, SLC8A2, DGKB, FAM43B, TSPAN7, DTX1, CADM3, PAX6, SALL3, SPMIP8, NBEA, PLGLB1, TAS1R3, TUB, BEND4, BSPH1, MAP7D2, ACAP3, WSCD1, STX3, SLCO5A1, KCNJ4, FBXO16, MARCHF4, CPLX4, TUBB4B, TMEM108, AJAP1, SLC6A6, NEFM, PPP1R42, PASK, FGF12, ZDHHC19, NRN1, CHD7, PKP1, FRMD5, CFAP96, SPDEF, VASH1, GPR162, RGS9, TH, DAB1, SLC35F4, DLG4, RIBC1, FXYD7, MORN5, HCN2, CTXN2, GADD45G, TMEM163, CA11, ANK2, SEMA7A, NEFL, SOX2, AIRE, SLC15A2, NSG1, ONECUT2, THRSP, GPI, PCDHA7, SCAPER, NOL4, B3GAT1, MLNR, PIWIL1, PLA2G4D, CDH7, MAB21L1, TAT, FABP6, PPP3R1, SCN4B, RAB11FIP4, SRD5A2, MAST1, ZPBP, HFM1, VSTM2A, SLC24A2, LINGO1, BSPRY, SEPTIN12, CABP4, ZBBX, KRT23, CA10, CHRNB2, DLG2, NCAN, NRSN1, SSTR3, JPH3, EPHA10, CA9, MPO, NEFH, CABP1, TTYH1, ANKRD45, ANKRD53, OR2L13, ZDHHC22, ASPNAT, B3GALT2, TBR1, KIF21A, ALDOC, COL6A5, PCDHA6, DPP6, MYADML2, OR2AK2, CFAP57, UCHL1, VAMP1, RAP1GAP, ST8SIA2, TMEM151B, STXBP5L, GRK4, KCNN2, CBLN2, TEX38, SPTBN4, TTLL6, COLGALT2, RS1, DCC, RNF157, NRG1, SPHKAP, OR5AC2, TLCD3B, SAG, PTGER3, PDIA2, RIPPLY2, IGDCC3, TMEM132D, CACNG4, ASPDH, GLRA3, HCN4, ZPLD1, GABRB3, PLA2G4C, KLHL35, NMNAT2, PCDHA9, SEPTIN4, RUNDC3A, SEPTIN3, CD207, PAQR4, VSTM2B, MAP2, FGF11, SCN2B, CCDC24, GRIN1, VAMP2, AKAP9, CLCNKA, DNAI1, DPY19L2, TNFSF18, SBK1, GPM6A, TRPC5, CLDN16, OMG, MAL2, ROPN1L, MEGF10, CHRNA2, CERKL, SATL1, SP7, PHF21B, FAM131B, ADAM23, ARHGAP44, GREM2, NYAP1, FAM167A, RAB3C, TRPM8, EIF4E1B, USH2A, RASSF6, CASR, KLHL34, ENTREP2, ABCC8, H3-4, TSPAN19, PEG10, BACC1, KCNJ6, PIP5KL1, SGPP2, SPOCK3, IL1A, ABCD2, CPLX1, INPP5J, SANBR, ROBO2, CNTNAP4, RTN4, TRH, SNCB, SCRT1, DNM3, PROX1, CDH12, DCDC1, DNAH10, LRTM2, NXNL1, HS3ST4, SCN5A, PPEF2, C14orf39, TSNAXIP1, NR2E3, PCDHA11, TLX2, CAMK2A, DCLK2

Column: 41598_2021_95122_MOESM10_ESM.xlsx-Periphery_-_Early_VS_Normsl-Peripheral_retina_up-regulated_early_AMD_VS_normal
Caption: Supplementary Information 10
Genes (20): FHIT, ACTG2, MMAA, EDARADD, SLC19A3, CDC42EP3, ADGRL4, H4C14, S100A11, SPMIP4, APBB2, AZGP1, RPL23A, DES, RHD, GCNT2, CCNO, RPL39, TRIM24, FAM107A

Column: 41598_2021_95122_MOESM10_ESM.xlsx-Periphery_-_Early_VS_Normsl-Peripheral_retina_down-regulated_early_AMD_VS_normal
Caption: Supplementary Information 10
Genes (127): RAB41, CCDC154, PPP1R16A, MAMDC4, EME2, SCNN1D, LUC7L3, CAPN10, CD163L1, DRC4, MAU2, TSNAXIP1, CORO6, CCDC78, ZGLP1, BRICD5, CACNA2D4, CCER2, NOXA1, SRPK3, D2HGDH, MYO15B, SGSM2, SLC25A42, NEIL1, LENG8, MATCAP1, PABPN1, IFT20, OSBPL7, BAIAP2L2, NPIPB15, PNCK, CYB561A3, GOLGA8N, EMC9, RGS11, RBP5, PCSK7, CARD9, WDR90, LMBR1L, RHOT2, MIB2, SPTBN5, DPP7, TUBGCP6, MC1R, SPPL2B, ACAP3, ENGASE, PUS1, IZUMO4, LIME1, UBXN11, CSAD, TGM1, RHBDD3, CCDC157, CRH, PAN2, PGAP2, CEP164, PIDD1, ZMYND19, LRRC74B, SFSWAP, DNAAF1, MRI1, KMT5A, SNRNP70, TRPV1, LTB4R, INO80C, LCNL1, NAA40, RPS6KL1, EXD3, ADCK5, SRSF5, KLHL17, ARGLU1, CCDC57, SH2B1, MAPK11, AP1G2, ELMO3, CAPS, CHTF18, TEKTIP1, SLC2A11, GLP1R, IDUA, CFAP119, CENATAC, DUS1L, SLC66A2, C21orf58, APBA3, COL16A1, CDK10, ZNF276, MYO19, MAN2C1, CLK3, ULK3, LYSMD4, TNFRSF25, KAT2A, RHPN1, RHBDL1, FAM227A, DFFB, PKD1, RAB26, COL9A1, PDIA2, TRMU, MST1, C1orf159, FASTK, KMT5C, HSF4, CREBZF, GOLGA8A, CES4A, TMEM80
